Gene lists read by software from the paper's tables and supplementary files (Rummagene). Names were converted to human gene symbols, whatever the organism studied; row order is not kept.

Genes (2122): A1BG, AAK1, ABCE1, ABCF2, ABHD2, ABI3, ABLIM1, ACAA2, ACACA, ACAP1, ACAP2, ACAT1, ACIN1, ACLY, ACSL3, ACSL4, ACSL5, ACTB, ACTN1, ACTN4, ACTR2, ACTR3, ADAM10, ADAM15, ADAM17, ADAM19, ADAM8, ADAR, ADAT2, ADGRE5, ADISSP, ADK, ADPGK, ADRM1, ADSL, AFF1, AFF4, AFG3L2, AGK, AGO2, AGO3, AGPAT5, AGTRAP, AHCTF1, AHCY, AHI1, AHNAK, AHR, AHSA1, AIMP1, AIMP2, AK4, AK6, AKAP13, AKAP9, AKNA, AKR1A1, ALDOA, ALDOC, ALG1, ALG2, ALG3, ALKBH7, ALOX5AP, ANAPC11, ANAPC7, ANKHD1, ANKLE2, ANKRD11, ANKRD12, ANKRD17, ANKRD44, ANP32B, ANXA1, ANXA2, ANXA5, AOAH, AP1G1, APBB1IP, APEX1, APH1A, API5, APLP2, APMAP, APOBEC3C, APOBEC3G, APOL1, APOL3, APOL6, APRT, AQP3, AQR, ARAP2, ARF5, ARF6, ARFGEF1, ARFGEF2, ARHGAP15, ARHGAP30, ARHGAP31, ARHGAP9, ARHGDIA, ARHGDIB, ARHGEF3, ARHGEF6, ARHGEF7, ARID1A, ARID1B, ARID5A, ARID5B, ARL2BP, ARL3, ARL4A, ARL4C, ARL5A, ARL6IP1, ARL6IP5, ARLN, ARPC1B, ARPC2, ARPC5L, ASH1L, ASXL2, ATAD1, ATAD2B, ATAD3B, ATF6, ATF7IP, ATIC, ATM, ATP1A1, ATP1B3, ATP2A2, ATP2B1, ATP2B4, ATP2C1, ATP5F1A, ATP5F1B, ATP5F1C, ATP5F1D, ATP5F1E, ATP5IF1, ATP5MC1, ATP5MC2, ATP5MC3, ATP5ME, ATP5MF, ATP5MJ, ATP5MK, ATP5PF, ATP6AP1, ATP6AP2, ATP6V0A2, ATP6V0B, ATR, ATXN1, ATXN2L, AURKAIP1, AVL9, B2M, B4GALT1, BACC1, BANF1, BATF, BAZ1A, BAZ1B, BBLN, BBX, BCAP31, BCCIP, BCL2A1, BCL2L1, BCL2L11, BCL3, BCLAF1, BCOR, BDP1, BET1L, BHLHE40, BICDL1, BID, BIN2, BIRC3, BIRC6, BLTP1, BLTP2, BNIP3, BNIP3L, BOLA2B, BOLA3, BOP1, BPGM, BPNT2, BPTF, BRAF, BRIX1, BRK1, BST2, BTAF1, BTG1, BTG2, BTG3, BTN3A3, BYSL, BZW1, BZW2, C12orf57, C12orf75, C1GALT1C1, C1QBP, C1orf21, C21orf91, C6orf62, C8orf33, C9orf78, CABIN1, CACYBP, CALCOCO2, CALM2, CALM3, CALR, CALU, CAMK2D, CAMK4, CAMTA2, CAND1, CANX, CAP1, CAPN2, CAPRIN1, CAPZA1, CARD16, CARHSP1, CARS1, CASP1, CASP4, CAST, CBL, CBLB, CBX3, CCAR1, CCDC107, CCDC124, CCDC47, CCDC69, CCDC85B, CCDC86, CCL20, CCL3, CCL4, CCL4L2, CCL5, CCNC, CCND2, CCND3, CCNG1, CCNH, CCNI, CCNL1, CCNT2, CCR1, CCR4, CCR7, CCSER2, CCT2, CCT3, CCT4, CCT5, CCT6A, CCT7, CCT8, CD109, CD151, CD164, CD2, CD226, CD247, CD27, CD274, CD28, CD320, CD37, CD3D, CD3G, CD40LG, CD44, CD46, CD47, CD48, CD5, CD52, CD53, CD55, CD6, CD63, CD69, CD7, CD70, CD74, CD82, CD83, CD8A, CD8B, CD96, CD99, CDC123, CDC37, CDC42EP3, CDC42SE1, CDC42SE2, CDC50A, CDK12, CDK13, CDK17, CDK4, CDK6, CDKN1A, CDKN1B, CDKN2AIP, CEBPB, CEBPD, CELF1, CELF2, CENPX, CEP170, CEP350, CEP57, CERS5, CFL1, CFLAR, CHCHD10, CHCHD2, CHD1, CHD2, CHD4, CHD8, CHMP4B, CHST11, CHST12, CIAO1, CIAO2B, CISD1, CISD3, CISH, CKAP5, CKLF, CKS2, CLDND1, CLEC2B, CLEC2D, CLIP1, CLK1, CLSTN1, CLTC, CMC1, CMC2, CMSS1, CMTM6, CMTM7, CNBP, CNIH1, CNN2, CNST, COA4, COA6, COG5, COMMD6, COMMD7, COPG1, CORO1A, COTL1, COX17, COX4I1, COX5A, COX5B, COX6A1, COX7B, COXFA4L3, CPD, CREBBP, CRELD2, CREM, CRIP1, CRTAM, CSDE1, CSE1L, CSF2, CSNK1G1, CSNK2A1, CSRNP1, CST7, CSTB, CTLA4, CTNNB1, CTPS1, CTSB, CTSC, CTSD, CTSH, CTSS, CTSW, CTU2, CUL3, CUL4A, CXCR3, CXCR4, CXCR6, CYBA, CYC1, CYCS, CYFIP2, CYLD, CYP20A1, CYP51A1, CYRIB, CYSTM1, CYTH1, CYTIP, DAZAP2, DBN1, DCAF13, DCTPP1, DCUN1D5, DCXR, DDAH2, DDB1, DDHD1, DDIT4, DDOST, DDT, DDX1, DDX10, DDX17, DDX21, DDX24, DDX39A, DDX39B, DDX3X, DDX3Y, DDX5, DDX56, DDX6, DDX60, DDX60L, DEGS1, DEK, DELE1, DENND1B, DENND4A, DERL1, DGKE, DHCR24, DHRS7, DHX15, DHX33, DHX36, DHX9, DIAPH1, DICER1, DIDO1, DIMT1, DIP2A, DIS3, DKC1, DMTF1, DNAJA1, DNAJB1, DNAJB11, DNAJB14, DNAJB9, DNAJC1, DNAJC10, DNAJC2, DNAJC3, DNM1L, DNMT1, DNMT3A, DNPH1, DOCK10, DOCK8, DPAGT1, DPH2, DPP4, DPP7, DTX3L, DUS3L, DUSP1, DUSP16, DUSP4, DYM, DYNC1H1, DYNLL1, DYNLT3, EBNA1BP2, ECE1, EDEM3, EDF1, EEA1, EED, EEF1A1, EEF1AKMT4, EEF1B2, EEF1D, EEF1E1, EEF1G, EEF2, EEF2K, EFHD2, EFR3A, EHMT1, EID1, EIF1, EIF1AX, EIF2AK2, EIF2B3, EIF2S1, EIF3A, EIF3B, EIF3E, EIF3F, EIF3I, EIF3J, EIF3M, EIF4A1, EIF4A2, EIF4A3, EIF4B, EIF4G1, EIF4G2, EIF4G3, EIF5, EIF5A, EIF5B, EIF6, ELAC2, ELF1, ELOC, ELOVL5, ELP1, ELP2, EMB, EMC1, EMG1, EML4, EMP3, ENDOD1, ENO1, ENO2, ENPP4, EOMES, EP300, EP400, EPB41, EPC1, EPRS1, EPSTI1, ERAP1, ERAP2, ERH, ERN1, ERO1B, ERP29, ERP44, ESF1, ESYT1, ETF1, ETFB, ETNK1, ETV6, ETV7, EVI2B, EVL, EWSR1, EXOC4, EXOSC5, EXOSC7, EZR, F5, FABP5, FAF2, FAM13B, FAM162A, FAM174C, FAM177A1, FAR1, FARSA, FARSB, FAS, FASLG, FASTKD2, FAU, FBL, FBXO6, FCGR3A, FEM1B, FEZ1, FGD3, FGFR1OP2, FKBP11, FKBP1A, FKBP4, FKBP8, FLII, FLNA, FLOT1, FLT3LG, FNBP1, FNBP4, FNDC3B, FOS, FOSL2, FOXJ3, FOXN3, FOXO1, FOXP1, FRYL, FTH1, FTL, FUBP1, FURIN, FUS, FUT8, FXN, FXYD5, FYB1, FYCO1, FYN, FYRD1, G3BP1, G3BP2, GABARAP, GABARAPL1, GADD45A, GADD45B, GADD45GIP1, GAK, GANAB, GAPDH, GAR1, GART, GBF1, GBP1, GBP2, GBP4, GBP5, GCC2, GCN1, GCNT1, GDI2, GEMIN4, GFM1, GFPT1, GFUS, GGCT, GIGYF2, GIMAP1, GIMAP4, GIMAP5, GIMAP6, GIMAP7, GK, GLB1, GLG1, GLIPR1, GLIPR2, GLRX3, GLRX5, GLS, GLUL, GLYR1, GMEB1, GMFG, GMPPB, GNA15, GNAS, GNG2, GNG4, GNL2, GNL3, GNL3L, GNLY, GNPTAB, GOLGA3, GOLGA4, GOLGA7, GOLIM4, GOSR1, GPATCH4, GPATCH8, GPBP1, GPI, GPR108, GPR171, GPR174, GPR183, GPR65, GPSM3, GPX4, GRAMD1B, GRPEL1, GRWD1, GSDMD, GSPT1, GTF2A1, GTF2I, GTF3A, GTF3C1, GTF3C6, GTPBP4, GUK1, GYG1, GYPC, GZMA, GZMB, GZMH, GZMK, GZMM, H1-10, H1-2, H1-3, H1-4, H2AC20, H4C3, HACD2, HACD3, HAPLN3, HAVCR2, HBP1, HCLS1, HCST, HDAC2, HDAC8, HDLBP, HEATR1, HECTD1, HELZ2, HERC5, HERC6, HERPUD1, HERPUD2, HIF1A, HILPDA, HINT1, HIPK3, HIVEP1, HLA-A, HLA-B, HLA-C, HLA-DPA1, HLA-DPB1, HLA-DQA2, HLA-DRB1, HLA-DRB5, HLA-E, HLA-F, HM13, HMGA1, HMGB2, HMGCR, HMGCS1, HMGN2, HMGXB3, HNRNPA0, HNRNPA2B1, HNRNPAB, HNRNPC, HNRNPD, HNRNPDL, HNRNPH2, HNRNPR, HNRNPU, HNRNPUL1, HOPX, HPRT1, HSBP1, HSD17B10, HSD17B11, HSD17B12, HSP90AA1, HSP90AB1, HSP90B1, HSPA13, HSPA1A, HSPA4, HSPA5, HSPA8, HSPA9, HSPBP1, HSPD1, HSPE1, HSPH1, HTT, HUWE1, HYOU1, IARS1, IBTK, ICAM1, ICAM3, ICOS, ID2, IDH2, IDH3A, IDI1, IDS, IER2, IER3, IFI16, IFI35, IFI44, IFI44L, IFI6, IFIH1, IFIT1, IFIT3, IFIT5, IFITM1, IFITM2, IFNG, IFNGR1, IFRD2, IGF2R, IGFLR1, IKBKB, IKZF1, IKZF2, IKZF3, IL10RA, IL12RB2, IL16, IL18R1, IL18RAP, IL21R, IL23A, IL27RA, IL2RA, IL2RB, IL2RG, IL32, IL4I1, IL7R, ILF2, ILF3, IMMT, IMP4, IMPDH2, INPP5D, INSIG1, IPO5, IPO7, IPO9, IQCB1, IQGAP1, IRF1, IRF2, IRF3, IRF4, IRF7, IRF8, IRF9, ISCU, ISG15, ISG20, ISOC2, ITCH, ITGA4, ITGAL, ITGB1, ITGB2, ITGB7, ITK, ITM2A, ITM2B, ITM2C, IVNS1ABP, JAK1, JAK2, JAK3, JAML, JARID2, JOSD1, JPT1, JTB, JUN, JUNB, KAT6A, KAT6B, KAT7, KCNA3, KCNN4, KDM5A, KDM6A, KDM6B, KDSR, KIDINS220, KIF20B, KIF2A, KIF3B, KIF5B, KIR2DL3, KLC1, KLF6, KLHL24, KLRB1, KLRC2, KLRC4, KLRD1, KLRG1, KLRK1, KMT2A, KMT2C, KMT2E, KPNA2, KPNB1, KTN1, LAG3, LAIR2, LAMP1, LAMP2, LAPTM4A, LAPTM5, LARP1, LARP4, LARP4B, LARS1, LASP1, LAT, LATS1, LBH, LBR, LCP1, LCP2, LDHA, LDHB, LDLR, LEPROTL1, LETM1, LGALS1, LGALS3, LGALS8, LIMA1, LIMD2, LMAN1, LMBR1, LMBRD1, LMNA, LNPEP, LNPK, LONP2, LPCAT1, LPCAT3, LPGAT1, LPP, LPXN, LRBA, LRPAP1, LRPPRC, LRRC58, LRRC59, LRRFIP1, LRRFIP2, LSM2, LSM5, LSM6, LSM7, LSP1, LTA, LTB, LTV1, LUC7L2, LUZP1, LY6E, LY75, LYAR, LYPLA1, LYSMD2, LYST, M6PR, MACF1, MAFF, MAGED2, MAGOH, MAGT1, MAML2, MANF, MAP1LC3B, MAP2K3, MAP3K2, MAP3K8, MAP4, MAPKAPK3, MAT2A, MAT2B, MBNL1, MBP, MBTPS1, MCL1, MCM3AP, MCOLN2, MCTP2, MCUB, MDFIC, MDH2, MDM2, MDM4, MDN1, ME2, MED1, MED13, MED17, MED23, METAP2, METTL1, MGA, MGAT1, MGAT2, MGAT4A, MGAT5, MGST3, MIA3, MICAL2, MICOS10, MICOS13, MIF, MKRN1, MLEC, MMD, MON2, MORC3, MPDU1, MPHOSPH10, MPHOSPH6, MPHOSPH8, MRFAP1, MRPL11, MRPL12, MRPL15, MRPL17, MRPL20, MRPL21, MRPL24, MRPL27, MRPL3, MRPL33, MRPL36, MRPL4, MRPL41, MRPL47, MRPL52, MRPS12, MRPS15, MRPS17, MRPS18C, MRPS23, MRPS24, MRPS26, MRPS27, MRPS34, MRPS35, MRPS7, MRTO4, MSH2, MSL3, MSMO1, MSN, MT-ATP6, MT-ATP8, MT-CO1, MT-CO2, MT-CO3, MT-CYB, MT-ND1, MT-ND2, MT-ND3, MT-ND4, MT-ND4L, MT-ND5, MT-ND6, MT2A, MTDH, MTFP1, MTG1, MTHFD2, MTLN, MTR, MTREX, MX1, MX2, MYBBP1A, MYBL1, MYC, MYCBP2, MYDGF, MYH9, MYL12A, MYL12B, MYL6, MYO1G, MYO5A, MZT2B, N4BP2L2, NAA15, NAA20, NAA25, NACA, NAMPT, NAP1L4, NASP, NAT10, NAT9, NBDY, NBN, NCKAP1L, NCOA3, NCOR1, NCOR2, NCR3, NCSTN, NDC1, NDFIP1, NDFIP2, NDRG1, NDUFA11, NDUFA7, NDUFAB1, NDUFAF2, NDUFAF3, NDUFAF4, NDUFAF8, NDUFB2, NDUFB6, NDUFB7, NDUFB8, NDUFB9, NDUFS3, NDUFS5, NDUFS6, NECAP2, NEDD9, NEK7, NELL2, NENF, NF1, NF2, NFAT5, NFATC2IP, NFATC3, NFE2L3, NFKB1, NFKB2, NFKBIA, NFKBIZ, NFX1, NHP2, NIBAN1, NIFK, NIN, NINJ1, NIP7, NIPBL, NKG7, NKTR, NLRC5, NME1, NME2, NMI, NMRK1, NOB1, NOC2L, NOL11, NOL7, NOL8, NOL9, NOLC1, NOMO2, NONO, NOP14, NOP16, NOP2, NOP53, NOP56, NOP58, NOSIP, NPC2, NPEPPS, NPM1, NPM3, NPTN, NR3C1, NR4A1, NR4A3, NSD1, NSF, NSMAF, NSMCE1, NSMCE3, NSUN2, NTRK1, NUB1, NUCB1, NUCB2, NUCLEOLIN, NUDC, NUDCD1, NUDT21, NUFIP2, NUP107, NUP153, NUP155, NUP160, NUP214, NUP98, NUS1, NUTF2, NXT1, OAS1, OAS2, OAS3, OASL, OCIAD1, ODC1, ODF2L, OFD1, OGA, OGT, OPTN, ORC2, OS9, OSBPL3, OSTF1, OSTM1, OTUD4, OXNAD1, P2RX5, P2RY10, P2RY8, P4HA1, P4HB, PA2G4, PABPC1, PAG1, PAICS, PAIP2, PAK1IP1, PAK2, PAM, PAM16, PARK7, PARP11, PARP12, PARP14, PARP8, PARP9, PAXX, PBX4, PBXIP1, PCBP2, PCED1B, PCF11, PCGF5, PCM1, PCNX4, PCSK7, PDCD11, PDCD2, PDCD4, PDCD5, PDCD6IP, PDE12, PDE4B, PDE4D, PDIA3, PDIA4, PDIA6, PDS5B, PEAK1, PEBP1, PEMT, PES1, PFDN2, PFDN4, PFDN5, PFDN6, PFKFB3, PFKL, PFN1, PGAM1, PGK1, PGRMC1, PHACTR2, PHB1, PHB2, PHC3, PHF1, PHF3, PHLDA1, PHRF1, PHTF2, PIAS1, PICALM, PIK3AP1, PIK3C3, PIK3R1, PIM1, PIM2, PIM3, PIP5K1A, PITPNC1, PKIA, PKM, PLAAT3, PLAAT4, PLAC8, PLAGL2, PLEC, PLEK, PLEKHB2, PLP2, PLSCR1, PMAIP1, PMF1, PML, PMM2, PMVK, PNKP, PNN, PNO1, PNP, PNPLA2, PNPT1, PNRC1, POC1B, POGZ, POLD2, POLD4, POLR1A, POLR1B, POLR1C, POLR2B, POLR2F, POLR2H, POLR2I, POLR2J3, POLR2K, POLR2L, POLR3H, POLR3K, POMP, PPA1, PPAN, PPAT, PPDPF, PPIA, PPIB, PPIL1, PPM1G, PPM1K, PPP1R10, PPP1R11, PPP1R14B, PPP1R15B, PPP1R18, PPP2R5C, PPP3CC, PPP4R3A, PPP6R2, PPP6R3, PPTC7, PRDM1, PRDM2, PRDX1, PRDX3, PRDX4, PRELID1, PRELID3B, PREP, PRF1, PRKACB, PRKCA, PRKCH, PRKCSH, PRKDC, PRMT1, PRMT2, PRMT3, PRMT5, PRNP, PRPF19, PRPF40A, PRPF8, PRR14L, PRRC2B, PRRC2C, PSAP, PSAT1, PSIP1, PSMA1, PSMA2, PSMA3, PSMA5, PSMA6, PSMA7, PSMB1, PSMB10, PSMB2, PSMB3, PSMB5, PSMB6, PSMB7, PSMB9, PSMC3, PSMC5, PSMD1, PSMD11, PSMD7, PSME1, PSME2, PSMG1, PTBP3, PTCD3, PTGER2, PTMA, PTMS, PTPN11, PTPN4, PTPN7, PTPRC, PTPRCAP, PUF60, PUM2, PUM3, PUS7, PWP1, PYCR1, PYHIN1, PYURF, QSOX1, QTRT1, RAB10, RAB11FIP1, RAB24, RAB27A, RAB5IF, RAB9A, RABGAP1L, RABGGTB, RAC2, RAD23A, RAD50, RALGAPA1, RAN, RANBP1, RANBP2, RAPGEF6, RASAL3, RASSF7, RBBP7, RBM17, RBM25, RBM28, RBM3, RBM39, RBM6, RBM8A, RBMS1, RBPJ, RC3H1, RCAN2, REEP5, REL, RESF1, REV3L, RFTN1, RGCC, RGS1, RGS10, RGS16, RGS2, RHOC, RHOG, RHOT2, RIF1, RIGI, RIN3, RIOK1, RIPK1, RIPOR2, RNF114, RNF125, RNF149, RNF187, RNF19A, RNF213, RNGTT, RNPS1, RORA, RPF2, RPIA, RPL10, RPL11, RPL12, RPL13, RPL13A, RPL14, RPL17, RPL18, RPL18A, RPL19, RPL21, RPL22, RPL22L1, RPL23, RPL26, RPL27, RPL27A, RPL28, RPL3, RPL30, RPL32, RPL34, RPL35, RPL35A, RPL36, RPL37, RPL37A, RPL38, RPL39, RPL39L, RPL4, RPL41, RPL5, RPL7, RPL7A, RPL7L1, RPL8, RPL9, RPLP0, RPLP1, RPLP2, RPN1, RPN2, RPS10, RPS12, RPS13, RPS14, RPS15, RPS15A, RPS16, RPS17, RPS18, RPS19, RPS19BP1, RPS2, RPS20, RPS21, RPS23, RPS25, RPS26, RPS27, RPS27A, RPS28, RPS29, RPS3, RPS3A, RPS4X, RPS4Y1, RPS5, RPS6, RPS6KA5, RPS8, RRN3, RRP1, RRP12, RRP15, RRP1B, RRP7A, RRP9, RRS1, RSAD2, RSL1D1, RSRP1, RTN3, RUNX1, RUVBL1, RUVBL2, RWDD4, S100A10, S100A11, S100A4, S100A6, S1PR1, S1PR4, SACM1L, SACS, SAFB2, SAMD3, SAMD9, SAMD9L, SAMHD1, SARAF, SASH3, SAT1, SATB1, SBNO1, SC5D, SCAF11, SCAF4, SCAF8, SCAMP1, SCAMP2, SCFD2, SCOC, SCP2, SCYL2, SDC4, SDF2L1, SDF4, SDHB, SDR39U1, SEC11C, SEC23B, SEC24B, SEC24D, SEC61A1, SEC61B, SEC61G, SEC63, SEL1L, SELENOF, SELENOH, SELENOI, SELENOK, SELENOM, SELENOS, SELENOT, SELENOW, SELL, SELPLG, SEM1, SEMA4D, SENP6, SEPTIN1, SEPTIN6, SEPTIN7, SERBP1, SERF2, SERINC1, SERP1, SERPINB1, SERPINB6, SERPINB9, SERPINE2, SERTAD1, SET, SETD2, SETX, SF1, SF3B1, SF3B3, SF3B5, SF3B6, SFPQ, SFXN4, SH2D1A, SH3BGRL3, SH3KBP1, SHFL, SHISA5, SHPRH, SIAH2, SIGMAR1, SIPA1L1, SIT1, SKAP1, SKAP2, SKIL, SLA, SLA2, SLAMF1, SLAMF7, SLC16A1, SLC16A3, SLC16A7, SLC1A5, SLC20A1, SLC25A3, SLC25A33, SLC25A39, SLC25A5, SLC27A2, SLC29A1, SLC2A3, SLC30A5, SLC30A7, SLC35B1, SLC35F5, SLC38A1, SLC38A2, SLC38A5, SLC39A14, SLC39A6, SLC39A7, SLC39A8, SLC3A2, SLC43A3, SLC4A10, SLC4A7, SLC5A3, SLC7A1, SLC7A5, SLC7A6, SLFN11, SLFN5, SLIRP, SMAP2, SMARCA5, SMC1A, SMCHD1, SMG1, SMS, SNIP1, SNRNP200, SNRNP70, SNRPA, SNRPA1, SNRPB, SNRPB2, SNRPC, SNRPD1, SNRPE, SNRPF, SNRPG, SNU13, SNX13, SNX14, SNX20, SNX9, SOAT1, SOCS1, SOCS2, SOCS3, SOD1, SOD2, SON, SP100, SP110, SPAG9, SPAST, SPCS2, SPCS3, SPEN, SPG7, SPIDR, SPN, SPOCK2, SPPL2A, SPRY1, SPRYD3, SPTAN1, SPTLC1, SPTLC2, SPTY2D1, SQLE, SQOR, SQSTM1, SRCAP, SREBF2, SRGN, SRM, SRPRA, SRPRB, SRRM2, SRRT, SRSF10, SRSF11, SRSF2, SRSF3, SRSF5, SRSF7, SRSF9, SSB, SSBP1, SSR1, SSR3, ST6GAL1, ST8SIA4, STAT1, STAT2, STAT3, STAT4, STAT6, STIMATE, STING1, STIP1, STK17A, STK17B, STK4, STMN1, STOM, STOML2, STRAP, STT3A, STT3B, SUMF2, SUN2, SUPT16H, SUPV3L1, SURF4, SVIP, SYF2, SYNCRIP, SYNE2, SYNJ2, SYNRG, SYPL1, SYS1, SYT11, SYTL2, SYTL3, TAB2, TADA3, TAF1B, TANK, TAOK1, TAOK3, TAP1, TAP2, TAPBP, TAPBPL, TARS1, TASOR2, TAX1BP1, TBC1D1, TBC1D4, TBCA, TBK1, TBX21, TC2N, TCAF2, TCERG1, TCF12, TCOF1, TCP1, TCTN3, TDG, TECR, TENT5C, TES, TFAM, TFRC, TGFBR2, TGFBR3, TGOLN2, THADA, THOC2, THRAP3, TIAL1, TIFA, TIGIT, TIMCC, TIMM10, TIMM13, TIMM17A, TIMM23, TIMM50, TIMM8B, TIMM9, TIMMDC1, TIMP1, TKT, TLE5, TM7SF3, TM9SF2, TM9SF4, TMA16, TMBIM6, TMC8, TMCO1, TMED10, TMED2, TMED4, TMED5, TMED7, TMED9, TMEM131, TMEM131L, TMEM140, TMEM147, TMEM165, TMEM167A, TMEM168, TMEM185B, TMEM208, TMEM209, TMEM273, TMEM33, TMEM43, TMEM50A, TMEM59, TMEM87A, TMSB10, TMSB4X, TMX1, TMX2, TMX3, TNF, TNFAIP3, TNFAIP8, TNFRSF18, TNFRSF1B, TNFRSF25, TNFRSF4, TNFRSF9, TNFSF10, TNFSF14, TNIK, TNIP1, TNKS2, TNPO1, TNPO3, TNRC6A, TNRC6B, TOMM20, TOMM22, TOMM40, TOMM5, TOMM6, TOMM7, TOR1AIP1, TOR1AIP2, TOX, TP53BP1, TP53BP2, TPD52, TPI1, TPM4, TPP1, TPR, TPST2, TPT1, TRADD, TRAF1, TRAF3IP3, TRAF4, TRAFD1, TRAM1, TRAP1, TRIM22, TRIM25, TRIP12, TRMT1, TRMT112, TRNT1, TRPM7, TRPV2, TRRAP, TSC22D3, TSLIG3A, TSPAN14, TSPYL2, TSR1, TSTD1, TTC17, TTC27, TTC39C, TTF2, TUBA1A, TUBA1B, TUBA1C, TUBB, TUBB4B, TUFM, TUT7, TWF2, TXLNA, TXN, TXNDC12, TXNDC15, TXNDC17, TXNIP, TXNL4A, TYROBP, TYW1, UBA52, UBALD2, UBAP2L, UBC, UBE2B, UBE2L6, UBE2N, UBE2S, UBE3A, UBE4A, UBQLN1, UBR2, UBR4, UBR5, UBXN1, UBXN4, UCHL3, UCK2, UCP2, UFM1, UGGT1, UGP2, UNC119, UPF2, UPP1, UQCC2, UQCC6, UQCRB, UQCRC1, UQCRQ, URB1, URB2, USF3, USO1, USP14, USP15, USP28, USP34, USP36, USP47, UTP11, UTP18, UTP20, UTP4, UTRN, UTY, VAMP2, VAMP5, VAMP8, VCL, VCP, VDAC2, VIM, VIRMA, VMP1, VPS13A, VPS13B, VPS13C, VPS37B, VPS53, VSIR, VTI1A, VWA8, WARS1, WASHC2A, WASHC4, WDR12, WDR18, WDR3, WDR36, WDR43, WDR44, WDR46, WDR54, WDR74, WDR75, WDR77, WIPF1, WNK1, WRN, WSB1, XAF1, XBP1, XCL1, XCL2, XPO1, XPO4, XPO5, XPOT, XPR1, XRCC5, XRN1, YARS1, YBX1, YBX3, YIF1A, YIPF4, YIPF5, YME1L1, YPEL3, YPEL5, YRDC, YTHDC1, YWHAE, YWHAG, YWHAQ, YWHAZ, ZBED2, ZBTB1, ZBTB11, ZBTB16, ZBTB32, ZBTB38, ZC3H12A, ZC3H13, ZC3H15, ZC3H7B, ZDHHC5, ZFP36, ZFP36L2, ZFR, ZMPSTE24, ZMYM2, ZNF207, ZNF24, ZNF267, ZNF280D, ZNF281, ZNF292, ZNF331, ZNF37A, ZNF593, ZNF638, ZNF706, ZNF800, ZNFX1, ZNHIT1, ZNRD2, ZPR1, ZYX
Column: mmc3.xlsx-Table_S5_CD8_clusters-gene

Paper: PMC9293955 (part 2 of 2)
